Gene lists read by software from the paper's tables and supplementary files (Rummagene). Names were converted to human gene symbols, whatever the organism studied; row order is not kept.

Genes (115): ARPC4 RPL36A COX6B1 ATP5F1E GAPDH RPL32 ATP5MF RPL29 COX6C TMSB10 RPL34 ITM2B SH3BGRL ATP5MK HINT1 ATP5MC2 RPL11 UQCRB ELOB SEC61B RPL36 ATP5PD GRN EIF5A RPL37A RPL24 UBB RPL35 NDUFA7 RPL6 ATP5MG COX5B ATP5F1B RPL38 ENO1 CD52 CYBA RPS27A ATP6V1E1 SERF2 RPS29 TOMM7 UQCR10 CTSZ SEC61G RPL22 ALDOA CFL1 RPS27 ATP5MJ OSTF1 HLA-A CTSC RPL9 LDHA MT-ND4L DBI HLA-DQB2 NSA2 TMEM258 PLAUR SAT1 COX7A2 RPS21 RPL41 CHMP4B RPL36AL CTSL PRDX1 COX5A FCGR2B RPL27 PPIA COX7B EDF1 ATP5ME COX8A RPS20 UBA52 TMA7 ABRACL PRDX5 FCER1G RPS28 RPS2 MRPS21 RPL10 SLC25A5 GABARAP RPS15A RPL27A CMPK1 MT-ATP8 BOLA2 GNG5 H2AJ SNRPG RPS26 RPL37 RPL30 UQCRH ATP5PF ATOX1 RPL23 FAU RPS7 COX7C MYL12A NDUFA3 NDUFA1 PET100 CTSS UBL5 PFN1 RPL22L1
Column: JEM_20221472_TableS2.xlsx-SuppTable2-Unnamed_1
Caption: upregulated genes, which we term the PHAT signature (Fig. 4 A and Tables S1, **S2**)  shows human orthologs of PHAT signature genes  Click here for additional data file

Paper: PMC10067971
